Paper: PMC4368096
Gene lists read by software from the paper's tables and supplementary files (Rummagene). Names were converted to human gene symbols, whatever the organism studied; row order is not kept.

Column: pone.0118905.s002.xls-Hoja1-Unnamed_1
Caption: 72 SNPs were located in 21 genes involved in the miRNAs biogenesis and processing (**S2 Table**)  Characteristics of the Single Nucleotide Polymorphisms in microRNA processing genes and selection criteria.(XLS)  Click here for additional data file
Genes (19): AGO1, AGO2, CNOT1, CNOT2, CNOT3, CNOT4, CNOT6, DDX20, DGCR8, DROSHA, GEMIN4, GEMIN5, PIWIL1, RAN, SMAD5, SND1, TNRC6A, TNRC6B, XPO5
